Paper: PMC12673736
Gene lists read by software from the paper's tables and supplementary files (Rummagene). Names were converted to human gene symbols, whatever the organism studied; row order is not kept.

Column: 13020_2025_1248_MOESM2_ESM.xlsx-Table_S1_Primer_sequences-Table_S1_The_primer_sequences_for_RT-qPCR
Genes (9): HMOX1, GPX4, FTH1, ACSL4, TFRC, GCLC, MT-CO2, SLC7A11, GAPDH

Column: 13020_2025_1248_MOESM2_ESM.xlsx-Table_S2_Compound_targets-CA1
Genes (636): CD40LG, CREB1, CEBPA, PRDX5, SLC7A7, NOX4, RPS6KA3, SPP1, LHB, GSTZ1, PON1, LEPR, NAPEPLD, PPARG, CA12, GATA1, HNF4A, MMP9, TNFRSF11B, CAT, ATF6, EHMT2, SLCO1A2, TNFSF11, CYP3A4, TBX1, RUNX2, HRH2, LDLR, SLC7A5, SLC16A9, CA1, PLAU, CHRM4, NLRP3, CHAC2, ERCC1, ACP1, XBP1, AKT1, CA7, SDHB, MAPK1, CES2, ABAT, CYP2D6, AR, ADRA2C, CXCL2, NEU1, OTC, MAPKAPK2, ADA, CFLAR, CA6, PREP, MMP13, OXA1L, FMO3, SLC6A19, CTSD, MYB, CD36, LCN2, ARNT, MTHFR, SMARCA2, CHAT, CHRM1, SLC22A8, CTNNB1, CCL2, RPTOR, GNAL, PCK1, NDUFB8, SLC22A6, ALPI, MAPK8, GPBAR1, HMGB1, NQO2, BAK1, AKR1D1, BAD, FASN, ACADM, METTL6, CYP1B1, KDM4E, ADRA2B, MUC5AC, CCR3, CXCL8, VDR, TRPV2, MTTP, POMC, NR0B2, ADRB3, CYP11B1, NT5E, AKR1A1, BGLAP, BCKDHB, XDH, SMARCC1, MMP2, HSP90AA1, TSC2, CCND1, ARRB1, FAS, BMP2, AKR1B10, PRKACA, ATP5F1C, NR1I2, ALPL, DAO, CASP12, RARA, POLH, ACADVL, CS, NFE2L2, CASP1, MYC, HIF1A, UGT2B15, LIPA, EEF2, FGF1, CD68, PTPN1, SLC22A12, CYP7A1, CCKAR, ARID1A, ELANE, PARP1, CYP1A1, KDM4A, INS, BCL2, GNAS, ADRB1, TNKS, MT-CO2, TP53, RXRA, PNLIP, DHFR2, SULT1C4, IRF3, SLCO1B3, TRPA1, HBEGF, TXN, PYCARD, FABP4, NOTUM, AMY1A, ALOX5, KRAS, VEGFA, DCXR, AIF1, HPRT1, PRDX3, INSR, HTR1A, NR1I3, PPARD, UQCRC2, PSEN1, CYP2B6, HPSE, HSP90AB1, LYZ, MDM2, PKM, CYCS, MAPK11, IL1B, SYK, DNMT1, GNE, SLC22A5, PAM, GAD1, CDK4, CALML5, CDKN1A, AP1G1, HSPB1, IL4, BSG, UGT1A1, COL1A1, CHRM2, CHRM3, ALPG, ATP1B1, HSP90B1, CSNK1G3, GBA3, HSD17B10, OCLN, IRS1, TFAM, CPT1A, HTR3A, FECH, IBSP, SUMO1, SLCO1B1, MEF2A, CACNA2D1, PTPN22, SIRT1, MKI67, CES1, POR, ACKR3, LDHB, BDNF, SPN, SLC5A2, SESN2, ACSM2B, KLK2, GJA1, HSD11B1, BMP6, RAF1, ALDH2, CA4, FFAR1, APP, TPH1, CASP7, APEX1, TYRP1, L1CAM, MITF, NFKB2, ELAVL3, ATP5F1A, FABP1, FGFR2, HTR3B, APAF1, CLDN7, PYGL, AOC2, BIRC5, GYS2, IL2, METTL2B, GSK3B, SLC4A2, KLK1, ESR2, TGFBI, CA2, PNRC2, IPMK, MAPK3, SRD5A1, AKR1C1, SLC22A16, NQO1, IL10, XPA, SYNCRIP, IL2RA, PTGS1, KLF4, ADRA1B, FOS, PTEN, TAS2R14, SMARCA4, JUN, ADRA1D, ADIPOQ, BUD23, RHOA, BCL2L1, HTR4, CRP, PLA2G6, GABRA1, POU5F1, SMPD1, GNA15, SHH, NRF1, HSD3B7, ADRA1A, CXCL1, TRPV1, SNCA, PLA2G2A, PLAT, POLA1, GFAP, ERN1, CD38, ACE2, SCNN1A, PDE5A, ATG7, BCHE, SCNN1G, ALAS2, AHR, AGT, MET, NOS2, HTR2A, P4HA2, CXCR4, CCNA2, BCKDK, ABCC3, ADRB2, CYP11A1, FOXL2, IL13, FANCA, MAPK9, CYP19A1, DRD3, SLC10A1, HSPA5, GUSB, ATF4, PIK3CG, PRSS1, STAR, COL2A1, AKR1B1, ACTA2, FAAH, TUBB, COL1A2, CBR1, SLC6A2, CYP1A2, THRB, ABCC1, CYP2C9, MARCHF8, DRD2, HMGCR, PPARGC1A, ALPP, SLC22A4, MMP14, TXNRD1, PRMT3, TIMP1, CDK1, HNF1A, LYPLA2, NR1H4, PDGFRB, RPS6KB1, CYP11B2, ADORA1, ACE, SCN5A, CCNB1, FLT1, UGT2B7, CCKBR, POLK, ESR1, SMARCB1, GAST, ABCA1, PIK3CA, SUV39H1, CASP3, TOMT, TUBB3, BECN1, PIM1, CP, CASP9, TGFB1, AFP, MYL2, CYP7B1, IL6, BAAT, SOD1, EIF2AK3, ABCB4, CA13, MCL1, DKK1, PRSS3, CDKN1B, PDLIM4, SULT1A1, FABP5, GRM5, KDR, NAT2, ALB, TLR4, SULT1A3, ARRB2, ADH7, PIK3R1, SLC6A3, CYP2C8, OPRM1, CCK, GSTA1, SMARCE1, GATA6, EGLN1, CA9, PGR, CNR2, CYP17A1, HRAS, GABRA2, PYM1, ALAS1, ABCB11, ERBB2, CDH1, CYP2E1, CPT2, CDK2, TNFSF10, FSHB, BAX, TAS2R38, NOS3, TNF, MAP1LC3B, RAPGEF6, AGER, KCNH2, AOC1, SELE, DPP3, ADORA2A, FAM13C, SLC6A4, KCNU1, NFKBIE, RELA, EPO, NFKB1, IL17A, IGF2BP2, IL18, FTO, LCT, DNAH8, SP1, ABCG8, F2RL1, GCLC, HMBS, SLC51B, CHEK1, FMO1, RPS6, ERCC4, SLC16A1, AVPR1A, MAP3K8, GPT, DCT, APOE, NPPA, CYP27A1, F10, FABP2, TOP2A, STK33, ACTB, SLC2A4, IGFBP3, SLC22A2, FLT3, SLCO4C1, TAC1, ICAM1, TYR, STAT3, GPX4, WNT3A, CALCA, SLC22A7, ITGB2, ZBTB10, NR3C2, HMOX1, PDE3A, TRPV3, ABCC4, MMP1, STMN1, NCOA1, GSTP1, EGFR, MAPK12, SOD2, PTGES, IP6K2, POLI, ADAMTS1, HBB, GPX2, GLYAT, FTH1, FABP3, FGF5, CDKN2A, PTGS2, SCNN1B, SQSTM1, GGA2, OPRD1, DRD4, KCNMA1, CD44, NR1H3, KCNC2, LIAS, COMTD1, KCNJ5, ALOX15, ABCC2, GRK2, CHRM5, AOX1, HTR1B, TRPC6, GSR, SLC2A1, TLR2, SMO, APOB, GLUL, PRDX2, ACHE, HADHA, CNR1, HTR2C, CACNA1D, ENO3, GPER1, SLC17A5, SREBF1, FABP6, DDC, AURKB, DDIT3, NOTCH1, AKR1C3, XIAP, CRH, FNTB, NR3C1, TAT, DNASE1, SMAD2, LCAT, EGLN3, UGT2B4, CYP3A5, HSD11B2, MAPK13, SLC22A1, PRKCG, DRD1, SERPINE1, PDE10A, SLC27A5, LPL, GLI1, MPO, SULT2A1, AMACR, LDHA, ODC1, CACNA1H, ICAM2, MAPT, MAPK14, SRD5A2, NFKBIA, IL33, ESRRB, SLC10A2, PDCD4, GAA, CRTC3, ABCB1, MTOR, BCKDHA, BACE1, SLC5A1, COMT, ABCG5, SHBG, KDM4D, ABCG2, EGF, FASLG, REN, CASP8, EIF2S1, CYP2A6, PPARA, IFNG, MAOB, RARB, ATG5, CYP24A1, CYP2C19, ALOX12, HRH1, MAOA, KDM4C, HEMK1

Column: 13020_2025_1248_MOESM2_ESM.xlsx-Table_S4_Intersected_targets-TRL-TAG1-1
Genes (632): CCNA2, HSPB1, CYP2E1, ALOX5, CA12, BCKDK, AP1G1, GABRA1, ERN1, ITGB2, CBR1, HNF1A, SLC7A5, AVPR1A, ABCC3, ADRA1B, ERCC4, CYCS, FAM13C, NEU1, ACE, IPMK, CA2, PLA2G6, DPP3, CYP11A1, HRH1, APP, ADRB3, IL17A, CA13, BSG, METTL2B, TAS2R38, MMP9, PRMT3, SLC22A7, NCOA1, SLC17A5, CRTC3, ALAS2, CHAC2, AURKB, TPH1, ADRA1A, PPARD, CYP7B1, SPN, PTPN22, CYP2C19, AKR1A1, HTR1B, HRAS, SOD1, HSD11B2, TIMP1, FASN, FSHB, POU5F1, CASP8, ABCB4, GPX4, OPRM1, CHRM2, ALAS1, BCL2, CCND1, HMBS, PON1, FGF1, OPRD1, BMP6, FABP3, FABP4, UGT2B4, HTR3B, GNAL, PTGS1, FLT1, TYRP1, NR0B2, NAPEPLD, CCK, NQO2, NPPA, LCAT, SCNN1G, SPP1, MAPK8, MYB, GAST, PLAT, IL33, SLC10A1, CACNA1D, MTTP, SLC6A2, XIAP, DNAH8, AMACR, SULT1A3, XBP1, AMY1A, SLC2A4, PIK3CA, EIF2S1, NR1I3, PRDX5, OXA1L, PDE10A, REN, IL4, TYR, SYNCRIP, AGT, CASP3, MAPK9, SLC22A4, CCNB1, PRDX2, POLH, IL13, PDGFRB, CYP1B1, COL1A2, LDLR, SULT1C4, FAAH, NR1I2, MAP1LC3B, STK33, CEBPA, BCKDHA, COMT, TGFBI, ALPI, CHRM1, GSTP1, FFAR1, CYP17A1, DRD4, CPT1A, TUBB3, CYP1A2, IFNG, TP53, DRD1, SLC5A1, SLC5A2, SLC22A6, SRD5A1, ALPP, GLI1, MAPT, PRKCG, PCK1, SHBG, GNA15, TGFB1, XPA, ARRB1, STMN1, SIRT1, MARCHF8, CASP7, PYGL, IP6K2, ALPL, HEMK1, CDH1, CYP2A6, TRPC6, CDK4, CXCL2, ACSM2B, PPARGC1A, CLDN7, AKR1D1, ARNT, CACNA2D1, LIAS, DNMT1, MYC, SESN2, SLC10A2, MAPK3, ALDH2, HSD3B7, NAT2, PDE3A, SNCA, COL1A1, ATF6, NT5E, AKR1C1, IBSP, HTR1A, ATP5F1C, TNFSF10, FMO1, CFLAR, ALOX12, HMGCR, HPSE, IL18, SLC7A7, KRAS, UGT2B7, SLC22A2, ICAM1, DAO, KLK2, GPT, SERPINE1, CNR2, IRF3, NFE2L2, ESR2, CYP19A1, NR3C1, SLC22A12, SLC51B, AOC1, CYP24A1, PKM, TXNRD1, IGF2BP2, FNTB, CYP2D6, MAP3K8, SMARCA4, MAPK11, GSR, FOS, ABCB1, ADRB2, PLA2G2A, SYK, ICAM2, LDHB, RARA, TLR2, EGF, POR, PTPN1, ODC1, LPL, SCNN1B, EGLN3, ADA, DNASE1, NOX4, CASP12, LHB, TUBB, GYS2, TRPV2, NDUFB8, KDM4D, GABRA2, KLF4, EPO, FAS, MITF, PREP, BCHE, SMO, CDKN2A, GLUL, HMGB1, MT-CO2, SULT1A1, ATG5, KCNH2, HMOX1, PRDX3, ADORA2A, NFKBIA, STAT3, NFKB2, PPARA, CXCR4, LDHA, HNF4A, CYP2B6, MAPK1, TAS2R14, RHOA, PRSS1, ADAMTS1, GLYAT, SDHB, CREB1, ADIPOQ, EEF2, ALPG, COL2A1, GRK2, AIF1, CXCL8, MMP2, SLC27A5, SCNN1A, SMARCC1, STAR, POLA1, AKR1C3, ACKR3, CA9, PGR, CYP11B1, IRS1, TRPA1, SLCO1A2, ALOX15, ABCC2, FTO, GSK3B, UGT2B15, CS, HBEGF, BAD, CA4, SQSTM1, CD38, KCNMA1, GPBAR1, THRB, GGA2, CHRM5, CD36, NFKBIE, NOS3, CCL2, MAPK13, FABP5, TOP2A, HTR2A, BGLAP, HRH2, BACE1, CPT2, TAT, BECN1, SLC2A1, HSD11B1, HTR2C, GCLC, WNT3A, COMTD1, IL10, CYP2C8, GPX2, CA1, TAC1, SCN5A, DCT, ENO3, NFKB1, TNFSF11, SMARCB1, PTEN, PAM, PNLIP, IL2, ABAT, PYCARD, CXCL1, DRD2, SMPD1, CASP1, SLC22A16, ATP5F1A, INS, NR1H3, RPTOR, GATA6, NR1H4, LCN2, XDH, RELA, BUD23, ADRA1D, SP1, TRPV3, PTGES, PDLIM4, MET, FLT3, BMP2, CES2, APAF1, DKK1, LYPLA2, FMO3, ABCC4, AFP, BIRC5, ESRRB, KCNJ5, CCKBR, MMP1, KDM4A, GBA3, DCXR, CHAT, SLC16A9, POMC, OCLN, GFAP, ABCB11, CHRM4, HSP90AA1, ACTA2, BCL2L1, ATF4, CCKAR, ADRA2B, SMARCE1, MAOB, CYP3A5, CCR3, MAPKAPK2, SLC16A1, ERBB2, SULT2A1, CYP11B2, CALML5, BAX, CYP7A1, CD44, EGLN1, NOTUM, NOTCH1, HSP90AB1, EIF2AK3, HSPA5, CRH, FOXL2, GATA1, FABP2, DDIT3, FABP6, IL6, CALCA, GAA, HSD17B10, LYZ, MDM2, NOS2, SMAD2, GRM5, TFAM, ADRA2C, SRD5A2, F10, F2RL1, MUC5AC, AGER, CD40LG, APOB, PDCD4, PNRC2, ERCC1, BDNF, CACNA1H, MAPK14, AR, TOMT, RUNX2, MKI67, HIF1A, ADH7, PIK3R1, HBB, NRF1, GSTA1, SLC4A2, MAPK12, POLK, FECH, RXRA, AKT1, AKR1B1, P4HA2, PSEN1, SUV39H1, PARP1, NLRP3, DRD3, ACADM, TLR4, GAD1, CDKN1B, MYL2, SLC6A3, MEF2A, NR3C2, CASP9, GUSB, TXN, TNF, ELANE, INSR, ATP1B1, CP, GSTZ1, FASLG, MAOA, KCNC2, AKR1B10, APOE, CDK1, CTNNB1, SLC22A5, GJA1, CRP, TSC2, KLK1, RPS6KA3, BCKDHB, RPS6KB1, ALB, SLC22A1, PIK3CG, SUMO1, RARB, HADHA, SMARCA2, ACP1, ESR1, CDK2, MCL1, EHMT2, BAAT, ACADVL, TRPV1, ELAVL3, CD68, HTR3A, MTHFR, VDR, TNKS, IL2RA, CYP2C9, FGF5, PRKACA, PIM1, PDE5A, SLCO4C1, SLCO1B1, GNE, GNAS, UQCRC2, ATG7, CHRM3, SLC22A8, LEPR, ZBTB10, PLAU, CYP1A1, PRSS3, CHEK1, CA7, SLCO1B3, CYP3A4, ARRB2, RAF1, HPRT1, ABCG5, SELE, TBX1, SHH, MMP13, ABCG8, SOD2, IGFBP3, ACTB, METTL6, VEGFA, OTC, FGFR2, TNFRSF11B, DDC, CTSD, RPS6, HTR4, APEX1, MMP14, IL1B, ABCG2, FABP1, PTGS2, CDKN1A, AOX1, LCT, NQO1, KCNU1, SLC6A4, CSNK1G3, KDR, PYM1, CA6, CAT, POLI, ADRB1, MPO, KDM4C, ADORA1, BAK1, UGT1A1, ABCC1, MTOR, HSP90B1, ACHE, AHR, ACE2, CYP27A1, ABCA1, RAPGEF6, FTH1, CNR1, PPARG, JUN, ARID1A, LIPA, SLC6A19, FANCA, AOC2, CES1, GPER1, EGFR

Column: 13020_2025_1248_MOESM2_ESM.xlsx-Table_S5_Core_targets-BCL2L1
Genes (147): CYP2E1, MAPT, ACTB, MAPK8, IL6, HSP90AA1, IFNG, RPS6KB1, TGFB1, GPX2, CASP3, NFE2L2, UGT2B15, BDNF, APOB, CRP, CDK4, RAF1, HSP90AB1, TNF, KDR, REN, IL18, HRAS, MAPK1, CYP7A1, IRS1, CXCR4, CYP3A4, CALML5, MYC, IL1B, TLR4, UGT2B7, CYP1A2, COMT, SMAD2, ESR1, ARRB2, MMP2, SERPINE1, AGT, PTGS2, CTNNB1, MAPK14, TLR2, INS, GNAS, CYCS, CCL2, MTOR, NR3C1, PPARGC1A, CYP2C19, ADIPOQ, ICAM1, PIK3CA, APP, MDM2, NFKBIA, TP53, EGF, ARRB1, CDKN1A, NFKB1, CCNB1, CASP9, CYP2C8, IL10, AKR1C3, PTEN, UGT1A1, HSPA5, FOS, KRAS, CASP8, SIRT1, CASP1, IL17A, GSK3B, PGR, CDK1, SQSTM1, CXCL8, GSTP1, AKT1, ATF4, MPO, PIK3R1, CYP3A5, RELA, HMOX1, CYP2C9, IL13, NCOA1, TXN, PARP1, ALB, HIF1A, MCL1, MAPK3, XIAP, CCND1, MMP9, CYP2A6, CD44, EGFR, CREB1, IL4, CD36, BECN1, CYP19A1, CDK2, PPARG, ACE, POMC, RUNX2, CYP2B6, IL2, CXCL1, FASLG, CDH1, MAOA, PPARA, TIMP1, MET, CYP1A1, NR1I2, CDKN2A, PDGFRB, ESR2, AR, NOTCH1, UGT1A6, STAT3, CCK, UGT2B4, RHOA, PRKACA, BCL2, SP1, JUN, CEBPA, NR0B2, SMARCA4, ERBB2, APOE
